Paper: PMC11546992
Gene lists read by software from the paper's tables and supplementary files (Rummagene). Names were converted to human gene symbols, whatever the organism studied; row order is not kept.

Column: ijms-25-11420.nxml-Table_2-Gene
Genes (6): VIM, ZG16B, CDH1, GAPDH, TJP1, ACTA2
